Paper: PMC5881798
Gene lists read by software from the paper's tables and supplementary files (Rummagene). Names were converted to human gene symbols, whatever the organism studied; row order is not kept.

Column: ijmm-41-06-3267.nxml--Primary_antibody
Caption: of cDNA was performed using the forward and reverse primer sequences as shown in **Table III**  Information of primer sequencesCNTFTGF-β1GDNFNGFBDNFIGFβ-actin
Genes (6): BDNF GDNF CNTF NGF GFAP IGF1

Column: ijmm-41-06-3267.nxml--Gene
Caption: of cDNA was performed using the forward and reverse primer sequences as shown in **Table III**  Information of primer sequencesCNTFTGF-β1GDNFNGFBDNFIGFβ-actin
Genes (5): BDNF NGF GDNF CNTF IGF1
